Paper: PMC10752212
Source: Rummagene, which extracts columns of genes from supplementary tables. Genes are given as human symbols even where the study used another organism, and not in the table's order.

Column: crc-23-0234-s04.xlsx-Table_S3-Unnamed_6
Caption: Kelly-S and Kelly-LR subpopulations and identified 26 genes exclusively altered in the Kelly-LR subpopulation (**Supplementary Table S3**)  Table S3. Genetic aberrations detected in Kelly-LR cell subpopulation  Click here for additional data file
Genes (26): DEDD2 HELQ BRAF CCDC30 RPUSD4 MZT2B ASPSCR1 ELF5 USP54 RAG1 TRMT2B MKI67 DAXX UBAP1 RRP7A TBC1D14 RPL28 OIP5 MEGF6 UQCRC1 DDX54 CKM TMEM63A ADGRL1 ADAMTS20 GJA10
